Paper: PMC4665311
Gene lists read by software from the paper's tables and supplementary files (Rummagene). Names were converted to human gene symbols, whatever the organism studied; row order is not kept.

Column: ol-10-06-3354.nxml--Gene
Caption: in pediatric ALL were identified, and the top 100 DE genes were revealed in **Table I**  Top 100 differentially expressed genes in pediatric acute lymphoblastic leukemiaLTFDEFA4CEACAM8S100A12ELANEPPBPLCN2TSPAN7CRISP3RCBTB2MLLT11S100PLPAR6CAMPANXA3PLBD1CSTAMNDAMS4A3TOXALOX5CLCMZB1BASP1LYNBPIC5AR1FCN1AZU1OLFM4FPR1SOX4MMP8PTGS2MS4A1GCAARG1NCF2ADAPRTN3ITGAMTCN1CLEC7APTX3VCANCHI3L1MARCKSFAT1CSF2RBMMP9RAB31MPOGPR56RNASE2SCAIACSL1CD1EALDH1A2NCF4ELOVL4STOMS100A9IL1RNCYBBPGLYRP1CTSSCDARNASE3TRAT1HCKPADI4ORM1LILRB2IGLC1CD14LY86RETNCD1BSKAP2CFPCTSGCST7SLC15A3GPR65B4GALT5CD24VNN2GSAPMAP1AHCAR3CD79BANPEPCBFA2T3ATHL1MYO1FBCL2A1PF4FGRFCGR3BARHGEF10
Genes (99): ACSL1 ADA ADGRG1 ALDH1A2 ALOX5 ANPEP ANXA3 ARG1 ARHGEF10 AZU1 B4GALT5 BASP1 BCL2A1 BPI C5AR1 CAMP CBFA2T3 CD14 CD1B CD1E CD24 CD79B CDA CEACAM8 CFP CHI3L1 CLC CLEC7A CRISP3 CSF2RB CST7 CSTA CTSG CTSS CYBB DEFA4 ELANE ELOVL4 FAT1 FCGR3B FCN1 FGR FPR1 GCA GPR65 GSAP HCAR3 HCK IL1RN ITGAM LCN2 LILRB2 LPAR6 LTF LY86 LYN MAP1A MARCKS MLLT11 MMP8 MMP9 MNDA MPO MS4A1 MS4A3 MYO1F MZB1 NCF2 NCF4 OLFM4 ORM1 PADI4 PF4 PGGHG PGLYRP1 PLBD1 PPBP PRTN3 PTGS2 PTX3 RAB31 RCBTB2 RETN RNASE2 RNASE3 S100A12 S100A9 S100P SCAI SKAP2 SLC15A3 SOX4 STOM TCN1 TOX TRAT1 TSPAN7 VCAN VNN2
